Gene lists read by software from the paper's tables and supplementary files (Rummagene). Names were converted to human gene symbols, whatever the organism studied; row order is not kept.

Genes (71): IL2, IL10, CXCL6, NRTN, SLAMF1, CST5, CXCL5, CCL7, S100A12, CCL13, CCL19, IL17C, CXCL1, TNFSF14, NGF, CCL28, TSLP, TNFRSF11B, TNFRSF9, CCL2, AXIN1, CCL20, IL4, MMP10, FGF19, CXCL10, SULT1A1, TNFSF11, NTF3, IL7, TGFA, CCL11, CX3CL1, IL22RA1, CSF1, CDCP1, CD244, LTA, LIF, IL10RB, CD5, TNFSF10, IFNG, TNFSF12, IL2RB, CCL23, KITLG, OSM, ADA, IL12B, CD274, HGF, CD40, IL5, DNER, IL13, CCL8, ARTN, SIRT2, CCL4, CXCL9, CD6, IL10RA, CCL25, IL18, TNF, LIFR, CXCL11, IL6, IL17A, IL20RA
Column: Data_Sheet_1.CSV--symbol

Paper: PMC11649973
